Paper: PMC11139426
Gene lists read by software from the paper's tables and supplementary files (Rummagene). Names were converted to human gene symbols, whatever the organism studied; row order is not kept.

Column: v319.xml-Table_3-Prioritized_candidate_gene_s
Genes (6): CDK18 ACHE FAXDC2 CRHR1 FFAR3 BDNF
